Source: Rummagene, which extracts columns of genes from supplementary tables. Genes are given as human symbols even where the study used another organism, and not in the table's order.

Genes (9): NBEA, TUSC3, PTN, NAV3, MLLT11, ANGPTL1, AKAP12, ZSCAN18, CYS1
Column: mmr-21-01-0347.nxml--Gene
Caption: suppressor candidate 3 (TUSC3), zinc finger and SCAN domain containing 18 (ZSCAN18); Fig. 5B; **Table III**  Top 10 optimal genes selected for building the risk score systemAKAP12ANGPTL1CYS1MLLT11NAV3NBEANOVPTNTUSC3ZSCAN18

Paper: PMC6896370
